Paper: PMC4669165
Source: Rummagene, which extracts columns of genes from supplementary tables. Genes are given as human symbols even where the study used another organism, and not in the table's order.

Column: pone.0144014.s009.xls-Up_list-Symbol
Caption: the cell lines, from which 1037 genes were up-regulated and 732 genes were down-regulated (**S4 Table**)  Lists of differentially expressed genes from the microarray data.Up- and down- regulated significantly differentially expressed genes in the MDA-MB-231 cell line compared to the MCF-7 cell line.(XLS)  Click here for additional data file
Genes (1011): AASS AATF ABCA1 ABCC1 ABHD10 ABL2 ABLIM1 ABLIM3 ACO1 ACOT7 ACOX2 ACSL3 ACSL4 ACSL5 ADAM10 ADAM19 ADAM9 ADAMTS15 ADD2 ADGRD1 ADGRF5 ADGRL2 ADM ADORA2B ADRB2 ADSL AGPS AGTPBP1 AHCYL1 AHNAK2 AHR AIDA AIMP1 AJUBA AK1 AK2 AKAP12 AKR1B1 AKR1C3 AKT3 ALCAM ALDH2 AMIGO2 AMOTL2 ANK2 ANKH ANKMY2 ANKRD1 ANKRD13A ANKRD33B ANLN ANTXR1 ANTXR2 ANXA1 ANXA2 ANXA3 ANXA5 AOPEP AOX1 AP1S2 AP2B1 APBB2 APLP2 APOBEC3B ARAP3 ARF4 ARHGAP18 ARHGAP21 ARHGAP23 ARHGAP26 ARHGAP27 ARHGAP29 ARHGDIB ARHGEF10 ARHGEF18 ARHGEF40 ARL2BP ARL4C ARSJ ASB1 ASPH ASXL1 ATF4 ATF6 ATP1A1 ATP1B1 ATP1B3 ATP2A2 ATP2B4 AURKA AXL B3GNT5 B4GALT5 BAG2 BBX BCAR3 BCAT1 BCCIP BCHE BCL2L1 BDNF BEND7 BIN1 BIRC2 BIRC5 BMAL2 BMP4 BNIP3 BNIP3L BTG1 BTG3 BTN3A2 C1orf52 C2CD2 C4BPB C6orf52 CACNA2D1 CACNA2D4 CALD1 CALU CAMK2D CAP1 CAPG CAPN2 CAPRIN2 CAPZA1 CARD10 CARD16 CARD6 CARS1 CAST CAT CAV1 CAV2 CAVIN1 CAVIN2 CAVIN3 CBFB CCBE1 CCDC50 CCDC80 CCDC82 CCDC88A CCDC9B CCN1 CCN2 CCRL2 CCT5 CD163L1 CD44 CD55 CD58 CD59 CD96 CD99L2 CDC14B CDC20 CDC42BPA CDC42EP3 CDC50A CDC6 CDCA3 CDCA7 CDCA7L CDCP1 CDH11 CDH4 CDK14 CDK6 CDKN1C CDKN2C CDS2 CELF2 CENPF CENPV CEP170 CEP55 CFL2 CHIC2 CHKA CHM CHST11 CHST2 CKAP2L CKAP4 CLCN4 CLDND1 CLEC2B CLGN CLIC1 CLIC4 CLIP4 CLPTM1L CMBL CMSS1 CMTM3 CMTM7 CNN3 COL12A1 COL13A1 COL4A1 COL4A2 COL5A1 COL6A1 COL6A3 COL8A1 COMMD7 CORO1C COTL1 COX7B2 CPD CPNE1 CPNE8 CPOX CREB3L1 CREB3L2 CREBL2 CRIM1 CRLF3 CRYBG3 CSF1 CSF2 CSRP2 CT83 CTBP1 CTBS CTNNAL1 CTSA CTSC CTSZ CTTNBP2NL CUL4B CYBRD1 CYLD DAB2 DAP DCBLD2 DCTD DDAH1 DDIT3 DDX10 DDX47 DEGS1 DENND5A DENND5B DENR DEPDC1 DERA DHCR24 DIAPH3 DIPK1A DLGAP4 DNAH2 DNAJB6 DNMBP DNTTIP1 DNTTIP2 DOCK4 DOCK5 DPH5 DPY19L1 DPYD DPYSL2 DR1 DRAM2 DSE DST DTYMK DUSP1 DUSP14 DUSP4 DUSP5 DUSP6 DUSP7 ECM1 EDIL3 EFHD2 EFNA5 EGFR EHD1 EHD2 EIF6 ELK3 ELL2 ELP5 EMP1 EMP3 ENC1 ENG ENO1 ENO2 ENPP1 EPAS1 EPB41L2 EPB41L4B EPDR1 EPHA2 EPHB2 ERCC6L EREG ERO1A ERRFI1 ESAM ETS1 ETV1 ETV4 ETV5 EVA1A EVI2A EVI2B EVI5 EXT1 EXT2 EXTL2 F2RL1 F3 FADS2 FAF1 FAM107B FAM114A1 FAM133A FAM13A FAM171A1 FAT1 FAT4 FBLIM1 FBN1 FERRY3 FGFR1OP2 FHL1 FHL2 FHOD3 FKBP1A FLNB FLNC FMNL2 FN1 FNBP1 FNDC3B FOSL1 FOSL2 FOXA2 FOXF2 FOXP1 FOXQ1 FRMD5 FRMD6 FSCN1 FST FSTL1 FXYD5 FYN FZD2 FZD7 G0S2 GADD45A GALNT1 GALNT10 GALNT2 GAS2L1 GAS6 GATA6 GBE1 GBP1 GBP3 GCNT2 GEM GFPT2 GIT2 GJA1 GLIPR1 GLRX GNA15 GNAI1 GNB1 GNE GNG11 GNG12 GNG5 GNS GOLM1 GPAT2 GPC6 GPRC5A GPSM3 GPX1 GPX3 GPX8 GRB10 GSAP GSDME GSTA4 GSTP1 GTF2B GTF2H5 H2AZ2 HBEGF HDLBP HEBP1 HEG1 HIF1A HIPK2 HJURP HMGA1 HMGA2 HNMT HNRNPC HNRNPD HNRNPU HPCAL1 HRH1 HSD17B11 HSD17B12 HSDL2 HSPA13 HYCC1 HYI IDS IFI16 IGDCC4 IGF2BP2 IGF2BP3 IGFBP1 IGFBP3 IGFBP4 IGFBP6 IGFBP7 IKBIP IL11 IL13RA1 IL18 IL7R IMPA1 INF2 INPP1 IPO7 IPO9 IQGAP1 IRF2BP2 IRS2 ITFG1 ITGA3 ITGA5 ITGA6 ITGB1 ITPRIP ITSN1 JAG1 JUN KHDRBS3 KIF2C KIF3B KIF4A KIRREL1 KLF6 KLHL2 KLHL29 KLHL4 KLHL5 KRT7 LAMB3 LAMC1 LAMC2 LAMP2 LAPTM5 LARP6 LAS1L LASP1 LAYN LBR LDHB LDLR LETM2 LGALS1 LGALS8 LGR4 LIF LIFR LIMA1 LIMCH1 LIPG LIX1L LMLN LMNA LMO4 LMO7 LOC389831 LONRF3 LOX LOXL1 LOXL2 LPAR1 LPIN1 LPIN2 LPXN LRP12 LRP6 LRRC20 LRRC8A LRRC8C LUZP1 LY6K LY96 LYN MACF1 MACROH2A1 MAD2L2 MAFF MAGEA3 MAGEA6 MAGEC1 MAGEC2 MAGT1 MALL MAML2 MAMLD1 MANBAL MAP1B MAP3K14 MAP3K20 MAP4 MAP7D3 MAPRE1 MAPRE2 MARCHF4 MARCHF6 MARCKS MBP MCAM MCFD2 MCOLN2 MCTP1 MDFIC ME3 MECOM MED30 MED31 MEIS2 MELTF MET MFGE8 MFN2 MFSD12 MGST1 MICAL2 MICB MID1 MITF MMP14 MOB3A MORC4 MPHOSPH9 MPP1 MPRIP MRPS10 MSANTD3 MSMO1 MSN MSRB3 MT1E MT1F MT1G MT1H MT1HL1 MT1X MT2A MTCL1 MTMR2 MTRR MXRA7 MYADM MYDGF MYEOV MYL9 MYLK MYO10 MYO19 MYOF NAP1L1 NAV1 NAV2 NAV3 NBR1 NCAPD2 NCAPG NCEH1 NDRG1 NDUFA11 NDUFAF3 NECTIN3 NEDD4L NEK2 NEK6 NEK9 NEXN NFAT5 NFE2L3 NFIL3 NGEF NIBAN1 NINJ2 NIPAL3 NME7 NMNAT2 NNMT NOL7 NONO NPAS2 NPC1 NR2F2 NRG1 NRP1 NT5E NUAK1 NUB1 NUP155 NUP43 OAF OCIAD1 OCIAD2 OGFOD1 OGFRL1 OGT OSBPL10 OSBPL3 OSGEP P3H1 P3H2 P4HA1 PABPC4L PACSIN2 PAFAH1B1 PAFAH1B2 PAG1 PAK1 PALLD PAM PANK2 PAPSS2 PARVA PBDC1 PDE10A PDGFC PDGFD PDHB PDK1 PDLIM4 PDLIM5 PDZD11 PEA15 PECAM1 PEG10 PFAS PFKP PGK1 PGM1 PGM2 PHC2 PHF19 PHKB PHLDA1 PHLDB2 PHTF1 PHYHD1 PIGK PIH1D1 PIK3C3 PIN4 PIP4K2A PKIG PKN2 PLAAT3 PLAC8 PLAT PLAU PLAUR PLCE1 PLEC PLEKHA5 PLIN2 PLIN3 PLOD2 PLP2 PLXNA1 PLXNA2 PMAIP1 PMP22 PNMA2 PNMA8A PODXL POGLUT3 POLR2E POPDC3 POT1 PPARG PPIA PPM1F PPP1R15A PPP1R18 PPP3CA PRAG1 PRCP PRICKLE1 PRKACB PRKAG2 PRKCA PRKCE PRNP PROCR PROS1 PRPS1 PRSS2 PRSS23 PRSS3 PRTFDC1 PSAT1 PSMD11 PSMD2 PSME3IP1 PTER PTGR1 PTP4A2 PTPN14 PTPRE PTPRG PTPRJ PTPRM PTPRN2 PTTG1 PTTG1IP PTX3 PXDN PXK PYGB PYGL QDPR QTGAL RAB11FIP5 RAB30 RAB31 RAB32 RAB8B RABGGTB RAC2 RAI14 RANGRF RAPGEF2 RASAL2 RASSF3 RASSF5 RBFOX2 RBMS1 RBMS2 RBMS3 RBPJ RCSD1 REXO2 RFTN1 RGS10 RHEB RHOA RHOBTB3 RIGI RILPL2 RIN2 RIPOR3 RND3 RNF145 ROBO1 ROR1 RPA1 RPAP2 RPF1 RPH3AL RPL7L1 RPS23 RRBP1 RRP7A RTCA RTN3 RTN4 RUNX2 S100A2 S100A3 S100A4 S100A6 SACS SASH1 SAT1 SAT2 SATB2 SBNO1 SDC2 SEC14L1 SEMA3A SEMA4B SEPTIN10 SERINC3 SERPINE1 SERPINE2 SFXN3 SGCB SGCE SGK1 SGMS2 SH2B3 SH3BGRL3 SH3GLB1 SH3KBP1 SH3PXD2A SHC1 SHCBP1 SHMT2 SHOX2 SIGMAR1 SKP2 SLAIN2 SLAMF7 SLC16A3 SLC17A9 SLC20A1 SLC25A37 SLC2A3 SLC30A7 SLC35B4 SLC35F2 SLC35F3 SLC35G2 SLC39A10 SLC39A14 SLC39A8 SLC43A3 SLC71A1 SLC7A11 SLC9A6 SLCO1B3 SLFN12 SLIT2 SLK SMAD3 SMARCA1 SMCO4 SMU1 SMURF2 SMYD3 SNAI2 SNAPC1 SNRNP40 SNU13 SNX12 SNX7 SOAT1 SOCS3 SORBS2 SOX9 SPA17 SPAG16 SPARC SPATS2L SPRED1 SPRY1 SPRY2 SPRY4 SPTAN1 SPTBN1 SRGAP2C SRGN SRPK1 SRPX SSH1 SSR3 SSRP1 SSX2IP STAC STAMBPL1 STING1 STK11 STK17A STK40 STRAP STX2 STXBP1 SUB1 SWAP70 SYDE1 SYNJ2 TACC1 TAF1A TAF9B TAGLN TARS1 TASOR TBC1D8 TBL1XR1 TCEAL8 TCEAL9 TCF19 TCF7L2 TEAD1 TENT4A TENT5C TFCP2 TFPI2 TGFB1I1 TGFB2 TGFBI TGFBR2 TGFBR3 TGM2 THBS1 TIMM13 TIMP1 TIMP2 TIMP3 TIMP4 TM4SF1 TM4SF18 TM9SF3 TMBIM1 TMED5 TMEM123 TMEM156 TMEM158 TMEM165 TMEM230 TMEM245 TMEM248 TMEM41B TMEM45A TMEM71 TMF1 TNC TNFAIP2 TNFRSF10B TNFRSF10D TNFRSF21 TNPO1 TNS3 TNS4 TOMM20 TOMM34 TOX2 TPCN1 TPI1 TPST2 TRAM2 TRERF1 TRIB2 TRIO TRIOBP TSPAN3 TSPAN5 TSPAN8 TTLL7 TUBA4A TULP3 TUT4 TYMS UACA UBASH3B UBE2C UBE2E3 UBR4 UGCG UGT8 ULBP2 UPP1 UQCC1 UROD USP40 UTRN VAMP3 VCL VEGFC VIM VOPP1 VPS37B WBP11 WDFY1 WIPF1 WLS WSB1 WSB2 WWTR1 XPOT YAP1 YBX1 YBX3 YOD1 YWHAB ZBED11 ZBTB18 ZBTB38 ZC3H12C ZCCHC24 ZDHHC2 ZEB1 ZFAND5 ZFR ZIC2 ZNF185 ZNF207 ZNF512 ZNF518B ZNF532 ZNF559 ZNF608 ZNF655 ZNF697 ZNF804A ZNHIT6

Column: pone.0144014.s009.xls-Down_list-Symbol
Genes (716): ABAT ABCA3 ABCG1 ABHD11 ACAA2 ACOT4 ADAR ADIRF AHSA1 AIFM1 AK3 AK7 AKAP1 AKT1 ALDH3B2 ALDH6A1 ALG5 ALKBH2 ANGEL1 ANKRD34A ANXA4 ANXA9 AP1G1 APH1A APPBP2 APRT AQP3 ARF3 ARFIP2 ARHGEF5 ARL8A ARMC10 ARPC1B ARPP19 ARRDC1 ASCL2 ASMTL ASS1 ATMIN ATOSA ATP2A3 ATP2C2 ATP5MJ ATP9A ATXN3 ATXN7L3B B4GALT1 BAG1 BAG5 BAMBI BCAS3 BCL11B BCL2 BCL3 BEX5 BOLA1 BPTF BRIP1 BSPRY BST2 BTBD6 C14orf132 C9orf152 CA12 CACNB3 CAMSAP3 CANT1 CBFA2T3 CBS CBX2 CCDC88C CD164 CD24 CD2BP2 CD47 CDC42SE2 CDC50B CDH1 CDS1 CDT1 CEBPD CELSR2 CELSR3 CEP15 CERS6 CGN CHD7 CHMP4A CHMP4C CHURC1 CIART CISH CLDN3 CLDN7 CLIC3 CLU CMC4 CMPK2 COA5 COBL COMT COMTD1 COPS6 COQ4 COX6C CPT1A CRABP2 CRACDL CREB3L4 CRIP2 CRYL1 CSDE1 CTPS2 CXCL16 CXXC5 CYB561 CYB5A CYBA CYFIP2 CYP1B1 CYP2J2 DAAM1 DCLRE1B DCPH1 DCTPP1 DCXR DDB2 DDX24 DDX6 DECR2 DENND2D DENND4B DHPS DHRS2 DHRS7 DHTKD1 DMAC1 DNAJA4 DNAJC2 DNPEP DNPH1 DOK7 DSP DTNA DTX3L DUS1L DUSP16 DYM DYNLT2B E2F2 EBAG9 EEF2K EFHD1 EFNA1 EFS EHD3 EHF EIF2AK2 EIF5 ELF3 ELL3 ELMO3 ELOVL7 EMB EMC9 EME2 EMP2 ENSA EPB41L5 EPCAM EPN3 EPPK1 EPS8L1 ERBB3 ERGIC1 ERMP1 ESD ESR1 ESRP1 ESRP2 EXD2 F11R F12 FA2H FAM110C FAM120C FAM174B FAM234B FAR2 FBP1 FBXL16 FBXO45 FECH FGD3 FGFR3 FGFR4 FIS1 FKBP10 FKBP3 FNDC10 FOCAD FOXA1 FRAT2 FREM2 FTSJ3 FUT1 FXYD3 G6PD GABARAPL2 GABPB1 GAL GALNT14 GALNT6 GATA3 GATAD1 GATD3 GCH1 GFRA1 GGT6 GID8 GINS1 GLRX5 GNB2 GNPNAT1 GOLGA5 GOLT1A GPD1L GPR160 GPR27 GRB2 GREB1 GRHL1 GRHL2 GSE1 GSTO2 GSTT1 GTF2IRD2 GTF3A GYG1 H2AC25 H2AC6 H2BC12 H2BC21 H2BC5 H3C10 HAPSTR1 HDDC3 HEATR6 HENMT1 HERC6 HES4 HID1 HILPDA HMGB1 HOOK2 HOXC10 HOXC11 HOXC13 HOXC4 HOXC6 HOXC9 HPDL HSD17B10 HSD3B7 HSPB1 HSPB8 ICA1 ID2 IDH2 IFI27 IFI30 IFI35 IFI44L IFI6 IFIT1 IFIT5 IFITM1 IFITM2 IFITM3 IFT22 IFT43 IGF1R IGFBP2 IGFBP5 IGSF3 IL17RB IL20 IL24 IMP4 IMPA2 INHBB INSYN1 IP6K2 IRF2BPL IRF7 IRF9 IRX2 IRX3 IRX5 ISG15 ISOC1 ISOC2 ISYNA1 ITPK1 JTB JUNB JUP KCNK1 KCNK6 KCTD15 KIF26A KLHDC2 KLHDC4 KLHDC9 KLHL9 KMT5B KRT18 KRT19 KRT8 KRTCAP3 L1CAM LAD1 LAMTOR4 LAPTM4B LARGE1 LCMT1 LDOC1 LEO1 LLGL2 LMCD1 LRATD2 LRRC1 LSR LTBP1 LTBP3 LURAP1L LXN LY6E LYSET LYSMD2 MACROH2A2 MAGEH1 MAL2 MAP7 MARK3 MARVELD2 MARVELD3 MAZ MB MCCC2 MCRIP2 MDK MDM4 ME1 MEPCE MEST METRNL MGAT4A MGMT MIX23 MLPH MOAP1 MOCS2 MPZL3 MREG MRPL41 MRPL57 MRPL9 MRPS21 MRPS25 MTA1 MTHFD1 MTHFD2 MTMR4 MTUS1 MUC1 MUCL1 MYB MYD88 MYO1D MYO5C MYORG NAA30 NAAA NAXE NBN NCBP2AS2 NCOA3 NDUFA13 NDUFB10 NDUFB11 NDUFB9 NDUFS3 NDUFV3 NEBL NETO2 NFATC2IP NFKBIA NHERF1 NHP2 NINJ1 NIPSNAP1 NMB NMD3 NME3 NMRK1 NOL11 NOTCH3 NPDC1 NPY1R NQO2 NR2F6 NRARP NRIP1 NSD1 NSMCE2 NT5C3A NUP210 NUP210L OAS1 OAS2 OAS3 OCLN OLFM1 OSTF1 OVOL1 OVOL2 OXLD1 P2RX4 P2RY2 P4HTM PABIR2 PACS2 PAGR1 PAK2 PAPOLA PAQR4 PARD6B PARP14 PARP9 PATZ1 PBX1 PCBD1 PCCB PCK2 PDZK1 PEX11B PFDN4 PFN2 PIAS3 PIEZO1 PIGM PIK3R1 PIK3R3 PILRB PIP4K2C PITPNC1 PKIB PLA2G12A PLEKHF2 PLEKHH1 PLPP6 PLSCR1 PNN POLR1D POLR3E PPIC PPL PPM1D PPP1R35 PPP2R2C PPP2R5C PPP4R3A PREPL PREX1 PRIMA1 PRKCD PRKCI PRKD2 PRMT6 PRODH PROM2 PRORP PRR15 PRR15L PRRG4 PRRT3 PRUNE1 PRXL2A PSMA3 PSMD6 PSME1 PSME2 PTGFRN PTGR3 PTP4A1 PTPMT1 PTPN18 PXMP4 PYCARD QPRT RAB12 RAB15 RAB17 RAB25 RAB26 RAB3D RABEP2 RAD50 RAD51C RAP1GAP RARA RASEF RBM47 RBM8A REEP5 RERG RET RFC3 RHOB RIOX1 RMI2 RMND5B RNF139 RNF213 RNF43 ROGDI RPP40 RPRD2 RPS6KB1 RPUSD3 RSAD1 RSAD2 RTKN RUBCN RUSC1 S100A13 S100A14 S100A7 S100A8 S100A9 S100P SACK1B SACK1H SAPCD2 SCAMP1 SCNN1A SDF2L1 SEC16A SEMA3C SEMA3F SEMA4C SERINC5 SERPINA3 SETD3 SETDB1 SGPL1 SH3BP5 SH3YL1 SHFL SIAH2 SIDT1 SIPA1L1 SIVA1 SKIL SLC12A2 SLC16A6 SLC19A1 SLC19A2 SLC1A4 SLC22A5 SLC25A29 SLC27A2 SLC27A3 SLC27A5 SLC2A10 SLC35A1 SLC39A6 SLC3A2 SLC44A2 SLC5A6 SLC66A3 SLC6A14 SLC7A5 SLC7A8 SMARCD2 SMG8 SMIM14 SMIM19 SMIM22 SNRNP25 SOX4 SP110 SPATA17 SPATA2L SPATS2 SPDEF SPINK4 SPINT1 SPINT2 SPPL2A SPTLC2 SQLE SRR SRSF1 ST14 STAP2 STARD10 STAT1 STC2 STMN3 STUB1 STX16 STX6 SULF2 SULT1A1 SULT1A2 SULT2B1 SUMF1 SUPT4H1 SUSD3 SYAP1 SYNE4 SYNGR2 SYT12 SYTL2 SYTL5 TACO1 TACSTD2 TAP1 TATDN1 TATDN2 TBC1D30 TBC1D7 TBC1D9 TBX2 TCEAL4 TFAP2A TFAP2C TFF1 TFPT TGFB3 THSD4 TIMM21 TJP3 TLK2 TMC4 TMED10 TMEM205 TMEM229B TMEM80 TOB1 TOR3A TPD52 TPD52L1 TPT1 TRAF4 TRAPPC6A TRIB3 TRIM21 TRIM33 TRIM37 TRIM4 TRIM56 TRIP6 TRNT1 TRPS1 TSC22D3 TSEN54 TSKU TSPAN13 TSPYL5 TSTD1 TTC39A TUBD1 TUG1 TYSND1 TYW2 UBE2L6 UBE2QL1 UBFD1 UBL3 UBQLN4 UBR7 UNK USP18 USP3 USP32 USP8 VASN VPS72 VTI1B WASHC5 WDR41 WDR59 WDR72 WWP1 XAF1 XBP1 YIF1A YY1 ZBTB1 ZBTB42 ZCCHC2 ZFYVE21 ZHX2 ZIC1 ZKSCAN1 ZMIZ1 ZMYM2 ZNF217 ZNF410 ZNF641 ZNF703 ZNF91 ZNRF1

Column: pone.0144014.s008.xls-Sheet1-Reviewed_genes
Caption: unbiased list of 121 genes of different WNT sub-pathways reviewed in several publications [3,15,47,48] (**S3 Table**)  List of 121 genes collected from review publications on WNT signaling.(XLS)  Click here for additional data file
Genes (120): AMER1 APC AXIN1 AXIN2 BCL9 BCL9L CAMK2A CAMK2B CAMK2D CAMK2G CDC42 CDH1 CSNK1E CTHRC1 CTNNB1 CXCL8 DAAM1 DKK1 DKK2 DKK4 DVL1 DVL2 DVL3 FRAT1 FRAT2 FZD1 FZD10 FZD2 FZD3 FZD4 FZD5 FZD6 FZD7 FZD8 FZD9 GSK3A GSK3B HDAC1 HDAC3 JUN KRT1 LEF1 LRP2 LRP5 LRP6 MAP3K7 MAPK10 MAPK8 MAPK9 MMP2 MMP7 MMP9 MYC NFAT5 NFATC1 NFATC2 NFATC3 NFATC4 NLK PLCB1 PLCB2 PLCB3 PLCB4 PORCN PPARD PRICKLE1 PRICKLE2 PRKCA PRKCB PRKCD PRKCG PRKCZ PTK2 PYGO1 PYGO2 RAC1 RAC2 RAC3 RHOA ROR1 ROR2 RORA RSPO1 RSPO2 RSPO3 RSPO4 SFRP1 SFRP2 SFRP4 SFRP5 SMARCA4 SNAI2 SOST TCF7 TCF7L1 TCF7L2 TLE1 TNKS VANGL1 VANGL2 WIF1 WNT1 WNT10A WNT10B WNT11 WNT16 WNT2 WNT2B WNT3 WNT3A WNT4 WNT5A WNT5B WNT6 WNT7A WNT7B WNT8A WNT8B WNT9A WNT9B

Column: pone.0144014.s011.xls-Modules-Canonical_WNT_module
Caption: revealed by integration of the WNT networks with the RNA-Seq expression data (S1 File, **S6 Table**)  Lists of edges of the canonical and the non-canonical WNT modules and their validation counterpart.(XLS)  Click here for additional data file
Genes (32): AKT1 APC2 CAV1 CTBP1 CTNNB1 DAAM1 DVL3 FRAT2 FZD2 JUN LGR4 LRP6 PDPK1 PIK3R1 PPP2R5C PRKACB PSEN1 PSMA3 PSMD11 PSMD2 PSMD6 PSME1 PSME2 RBPJ RHOA RNF43 TBL1XR1 TCF7L2 TMED5 USP8 WNT8B XPO1

Column: pone.0144014.s011.xls-Modules-Unnamed_1
Genes (33): AKT1 APC2 CCN1 CDH1 CTNNB1 DAAM1 DVL3 FOSL1 FZD2 FZD7 GJA1 H2AC6 H2BC12 H2BC21 H2BC5 H3C10 HES7 ID2 JUN LGR4 LRP6 MITF MYC PDPK1 PPP2R5C PRICKLE1 PSEN1 RNF43 SMURF2 SNAI2 TCF7L2 WNT8B YWHAB

Column: pone.0144014.s011.xls-Modules-Non-canonical_WNT_module
Genes (54): AP2B1 BMAL1 BMAL2 CALM3 CREB1 CTSZ DAAM1 FURIN FZD2 FZD7 GNAI1 GNB1 GNB2 GNG11 GNG12 GNG5 H2AC6 H2BC12 H2BC21 H2BC5 H3C10 MED30 MED31 MYL9 MYLK NCOA3 NLK NPAS2 PARD6A PLCB3 PPARG PPARGC1A PPP3CA PRKACB PRKCA PRKCD PSMA3 PSMD11 PSMD2 PSMD6 PSME1 PSME2 RAP1GAP SHC1 SMURF2 TBL1XR1 TEAD1 TMED5 UBC UBE2C WNT11 WWTR1 YAP1 YWHAB

Column: pone.0144014.s011.xls-Modules-Unnamed_4
Genes (51): ABCA1 AGT ANKRD1 BMAL1 CALD1 CALM3 CAMK2D CCN2 CD36 CPT1A CREB1 F7 FHL2 FZD2 G0S2 GAS6 GLIPR1 GNB1 GNB2 GNG11 GNG12 GNG5 GRHL1 H2AC6 H2BC12 H2BC21 H2BC5 H3C10 ME1 MYL9 NFAT5 NFATC2 NPAS2 PARD6A PLIN2 PPARGC1A PPP3CA PRICKLE1 PRKCA PROS1 RHOA ROR1 SERPINE1 STXBP1 TCF7L2 TNFRSF21 TRIB3 UBC VCL WNT11 YWHAB

Column: pone.0144014.s011.xls-Validation_modules-Validation_canonical_WNT_module
Genes (70): ADAM17 ADCY7 AKT1 APC2 BCL9L CAV1 CSNK1E CSNK1G2 CSNK2A1 CTNNB1 DAAM1 DAAM2 DKK1 DVL1 DVL3 FZD1 FZD2 FZD4 GSK3B HECW1 JUN KLF4 LEF1 LGR4 LRP6 NKD1 NKD2 PDPK1 PIK3R1 PIP5K1B PPP2CB PRKACA PRKACB PRKX PSEN1 PSMB3 PSMB8 PSMB9 PSMC5 PSMD11 PSMD12 PSMD13 PSMD3 PSMD4 PSMD6 PSMD7 PSME3 PSME4 PYGO1 PYGO2 RANBP3 RBPJ RHOA RNF43 RUVBL1 SMURF2 TBL1X TCF7 TCF7L2 TLE1 TMED5 TNKS USP8 WNT10B WNT4 WNT5A WNT5B WNT7B XIAP XPO1

Column: pone.0144014.s011.xls-Validation_modules-Unnamed_1
Genes (67): AKT1 APC2 CAMK4 CCN1 CDH1 CDKN2A CSNK2A1 CSNK2A2 CTNNB1 DAAM1 DAAM2 DKK1 DLL1 DVL1 DVL3 FOSL1 FZD1 FZD2 FZD3 FZD4 GJA1 GSK3B H2AC20 H2AC6 H2BC11 H2BC21 H2BC26 H2BC5 H2BC9 H3-3B H3C10 H4C14 HECW1 HES7 HEY2 ID2 INCENP JUN LEF1 LGR4 LRP6 MED1 MITF MYC PDPK1 PI4K2A PPP2CB PRICKLE1 PRICKLE2 PSEN1 RNF43 ROCK2 RPS27A SALL4 SMURF2 SNAI2 SP5 TCF7 TCF7L2 TNKS WNT10B WNT4 WNT5A WNT5B WNT7B YWHAB YWHAQ

Column: pone.0144014.s011.xls-Validation_modules-Validation_non-canonical_WNT_module
Genes (134): ACE ADCY1 ADCY5 ADCY7 ADCY9 ANAPC2 AP2B1 AP2M1 AP2S1 APBB1IP ARRB2 ATF2 ATP6AP2 BCL10 BMAL2 CALM3 CAMK4 CARD11 CDC27 CDK19 CEBPB CLTA CLTC CREB1 CSNK1E CTSD CTSZ DAAM1 DGKE DGKG DGKI DVL1 DVL2 DVL3 EHMT1 ENPEP FURIN FZD2 FZD3 FZD4 GNAI1 GNAI2 GNB2 GNB4 GNG11 GNG12 GNG13 GNG4 GNG5 GNGT1 H2AC20 H2AC6 H2BC11 H2BC21 H2BC26 H2BC5 H2BC9 H3-3B H3C10 H4C14 HDAC3 ITGA2B ITGB3 ITPR1 MAPK1 MAPK3 MED1 MED13 MED13L MED17 MED24 MED29 MED31 MEF2C MME MYL6B MYL9 MYLK MYO5B NCOA1 NCOA2 NCOA3 NLK NPAS2 NR3C1 PLCB2 PLCB4 PPARG PPARGC1A PRKACA PRKACB PRKCA PSMB3 PSMB8 PSMB9 PSMC5 PSMD11 PSMD12 PSMD13 PSMD3 PSMD4 PSMD6 PSMD7 PSME3 PSME4 PTK2 RAB11FIP2 RALGDS RAP1GAP RASGRP1 RPS27A RPS6KA5 RXRA SHC1 SHC2 SHC3 SIPA1 SMURF2 SRC STX1A SYK TBL1X TEAD1 TEAD4 TLN1 TMED5 UBE2C UBE2E1 VAMP2 WNT11 WNT5A WWTR1 YAP1 YWHAB

Column: pone.0144014.s011.xls-Validation_modules-Unnamed_4
Genes (107): ACADM ACSL1 AGT ALAS1 ANKRD1 APBB1IP AQP2 BCL10 BHLHE41 CALD1 CALM3 CAMK2B CAMK2D CAMK4 CARD11 CCN2 CD36 CDKN2B CPT1A CPT2 CREB1 CRY1 CRY2 CYP1A1 DBP DVL1 DVL2 DVL3 ELOVL3 F7 FHL2 FZD2 FZD3 FZD4 G0S2 GAS6 GLIPR1 GNB2 GNB4 GNG11 GNG12 GNG13 GNG4 GNG5 GNGT1 GRHL1 H2AC20 H2AC6 H2BC11 H2BC21 H2BC26 H2BC5 H2BC9 H3-3B H3C10 H4C14 IL6 ITGA1 ITGA2B ITGB3 LEF1 MAPK12 MAPK13 MAPK8 MAPKAPK3 MLXIPL MYL6B MYL9 NAMPT NFATC2 NPAS2 PER2 PEX11A PLA2G4A PLIN2 PPARGC1A PRICKLE1 PRKCA PROS1 PTK2 RGL1 RHOA ROR1 RPS27A SERPINE1 SHC1 SHC2 SHC3 SORBS3 SREBF1 STX1A SYK TCF7L2 TLN1 TNFRSF21 TPM2 TPM3 TXNRD1 VAMP2 VCL WNT10B WNT11 WNT4 WNT5A WNT5B WNT7B YWHAB

Column: pone.0144014.s007.xls-Sheet1-Canonical_WNT_signaling
Caption: (Fig 2). Further, the networks were made available in a simple interaction format-encoded file (**S2 Table**)  Simple interaction format of the four WNT networks.The directed edges are weighted as 1 for activation and as -1 for inhibition interaction.(XLS)  Click here for additional data file
Genes (206): ADAM17 ADCY7 AKT1 AKT2 AMER1 APC APC2 ASH2L AXIN1 AXIN2 BCL9 BCL9L CAV1 CER1 CHD8 CREBBP CSNK1A1 CSNK1A1L CSNK1E CSNK1G1 CSNK1G2 CSNK2A1 CSNK2B CTBP1 CTBP2 CTNNB1 CTNNBIP1 CUL3 CXXC4 DAAM1 DAAM2 DKK1 DKK2 DKK4 DVL1 DVL2 DVL3 EP300 FRAT1 FRAT2 FZD1 FZD2 FZD4 FZD5 FZD6 FZD8 GSK3A GSK3B HBP1 HDAC1 HECW1 HNF1A JUN KAT5 KLF4 KLHL12 KMT2D KREMEN1 KREMEN2 KRT1 LDB1 LEF1 LFNG LGR4 LGR5 LGR6 LRP5 LRP6 MAP3K7 MED12 MEN1 NKD1 NKD2 NLK PDPK1 PIK3CA PIK3R1 PIP5K1B PITX2 PORCN PPP2CA PPP2CB PPP2R1A PPP2R1B PPP2R5A PPP2R5B PPP2R5C PPP2R5D PPP2R5E PRICKLE1 PRICKLE2 PRKACA PRKACB PRKACG PRKX PSEN1 PSMA1 PSMA2 PSMA3 PSMA4 PSMA5 PSMA6 PSMA7 PSMA8 PSMB1 PSMB10 PSMB11 PSMB2 PSMB3 PSMB4 PSMB5 PSMB6 PSMB7 PSMB8 PSMB9 PSMC1 PSMC2 PSMC3 PSMC4 PSMC5 PSMC6 PSMD1 PSMD10 PSMD11 PSMD12 PSMD13 PSMD14 PSMD2 PSMD3 PSMD4 PSMD5 PSMD6 PSMD7 PSMD8 PSMD9 PSME1 PSME2 PSME3 PSME4 PSMF1 PYGO1 PYGO2 RAC1 RAC2 RAC3 RANBP3 RBBP5 RBPJ RBX1 RHOA RNF146 RNF43 RSPO1 RSPO2 RSPO3 RSPO4 RUVBL1 SENP2 SFRP1 SFRP2 SFRP4 SFRP5 SMAD4 SMARCA4 SMURF2 SOST SOX17 TAB1 TBL1X TBL1XR1 TBL1Y TCF7 TCF7L1 TCF7L2 TERT TLE1 TMED5 TNIK TNKS TNKS2 TRRAP USP34 USP8 WIF1 WNT1 WNT10A WNT10B WNT11 WNT16 WNT2 WNT2B WNT3 WNT3A WNT4 WNT5A WNT5B WNT6 WNT7A WNT7B WNT8A WNT8B WNT9A WNT9B XIAP XPO1 ZNRF3

Column: pone.0144014.s007.xls-Sheet1-Unnamed_1
Genes (189): AKT1 AMER1 APC APC2 AXIN1 AXIN2 CACNA1G CAMK4 CBY1 CCN1 CCND1 CCND2 CCND3 CDH1 CDKN2A CDX1 CDX4 CHUK CREBBP CSNK1A1 CSNK1E CSNK2A1 CSNK2A2 CSNK2B CTBP1 CTNNB1 CUL3 CXCL8 DAAM1 DAAM2 DKK1 DKK4 DLL1 DVL1 DVL2 DVL3 EP300 FGF4 FOSL1 FRAT1 FRAT2 FZD1 FZD10 FZD2 FZD3 FZD4 FZD5 FZD6 FZD7 FZD8 FZD9 GJA1 GSK3A GSK3B H2AB1 H2AC14 H2AC18 H2AC20 H2AC4 H2AC6 H2AC7 H2AX H2AZ1 H2BC1 H2BC11 H2BC12 H2BC13 H2BC14 H2BC15 H2BC17 H2BC21 H2BC26 H2BC3 H2BC5 H2BC9 H3-3B H3-4 H3C10 H3C13 H4C14 HDAC1 HECW1 HES1 HES7 HEY2 HNF1A ID2 IGF2BP1 IKBKB IKBKG INCENP JUN KAT5 KCNIP4 KLHL12 KRT1 LDB1 LEF1 LFNG LGR4 LGR5 LGR6 LRP5 LRP6 MAPK10 MAPK8 MAPK9 MED1 MITF MMP2 MMP7 MMP9 MT-CO2 MYC NEUROG1 NLK PDPK1 PI4K2A PITX2 PPARD PPP2CA PPP2CB PPP2R1A PPP2R1B PPP2R5A PPP2R5B PPP2R5C PPP2R5D PPP2R5E PRICKLE1 PRICKLE2 PROC PSEN1 RBX1 RNF146 RNF43 ROCK1 ROCK2 RPS27A RSPO1 RSPO2 RSPO3 RSPO4 SALL4 SFN SMAD4 SMURF2 SNAI2 SP5 TCF7 TCF7L1 TCF7L2 TLE1 TNKS TNKS2 TRRAP UBA52 UBB UBC VANGL1 VANGL2 VCAN WNT1 WNT10A WNT10B WNT11 WNT16 WNT2 WNT2B WNT3 WNT3A WNT4 WNT5A WNT5B WNT6 WNT7A WNT7B WNT8A WNT8B WNT9A WNT9B YWHAB YWHAE YWHAG YWHAH YWHAQ YWHAZ ZCCHC12 ZNRF3

Column: pone.0144014.s007.xls-Sheet1-Non-canonical_WNT_signaling
Genes (351): ACE ACE2 ADCY1 ADCY2 ADCY3 ADCY4 ADCY5 ADCY6 ADCY7 ADCY8 ADCY9 ANAPC1 ANAPC10 ANAPC11 ANAPC2 ANAPC4 ANAPC5 ANAPC7 ANPEP AP2A1 AP2A2 AP2B1 AP2M1 AP2S1 APBB1IP ARRB2 ATF2 ATP6AP2 BCL10 BMAL1 BMAL2 BTRC CALM3 CAMK2A CAMK4 CARD11 CARM1 CCNC CDC16 CDC23 CDC26 CDC27 CDC42 CDK19 CDK8 CEBPB CHD9 CHP1 CHP2 CHUK CLOCK CLTA CLTB CLTC CMA1 CPA3 CPB1 CPB2 CREB1 CREBBP CSNK1D CSNK1E CTHRC1 CTSD CTSG CTSZ CUL1 DAAM1 DAGLA DAGLB DGKA DGKB DGKD DGKE DGKG DGKH DGKI DGKQ DGKZ DVL1 DVL2 DVL3 EHMT1 EHMT2 ENPEP EP300 ESRRA FLNA FURIN FZD1 FZD2 FZD3 FZD4 FZD5 FZD6 FZD7 FZD8 FZR1 GGCX GNAI1 GNAI2 GNAO1 GNAT2 GNB1 GNB2 GNB3 GNB4 GNB5 GNG10 GNG11 GNG12 GNG13 GNG2 GNG3 GNG4 GNG5 GNG7 GNG8 GNGT1 GNGT2 GZMH H2AB1 H2AC14 H2AC18 H2AC20 H2AC4 H2AC6 H2AC7 H2AX H2AZ1 H2BC1 H2BC11 H2BC12 H2BC13 H2BC14 H2BC15 H2BC17 H2BC21 H2BC26 H2BC3 H2BC5 H2BC9 H3-3B H3C10 H3C13 H4C14 HDAC3 HELZ2 HRAS IKBKB IKBKG ITGA2B ITGB3 ITPR1 ITPR2 ITPR3 KRAS MALT1 MAP2K1 MAP2K2 MAP3K7 MAPK1 MAPK11 MAPK14 MAPK3 MAPK7 MED1 MED10 MED11 MED12 MED13 MED13L MED14 MED15 MED16 MED17 MED18 MED19 MED20 MED21 MED22 MED23 MED24 MED25 MED26 MED27 MED29 MED30 MED31 MED4 MED6 MED7 MED8 MED9 MEF2C MEF2D MME MYH11 MYL12B MYL6 MYL6B MYL9 MYLK MYO5B NCOA1 NCOA2 NCOA3 NCOA6 NCOR1 NFKB1 NFYA NFYB NFYC NLK NPAS2 NR1D1 NR3C1 NRAS NRF1 ORAI1 PARD6A PLCB1 PLCB2 PLCB3 PLCB4 PORCN PPARA PPARG PPARGC1A PPARGC1B PPP3CA PPP3CB PPP3CC PPP3R1 PPP3R2 PRKACA PRKACB PRKACG PRKCA PRKCB PRKCD PRKCG PRKCZ PSMA1 PSMA2 PSMA3 PSMA4 PSMA5 PSMA6 PSMA7 PSMA8 PSMB1 PSMB10 PSMB11 PSMB2 PSMB3 PSMB4 PSMB5 PSMB6 PSMB7 PSMB8 PSMB9 PSMC1 PSMC2 PSMC3 PSMC4 PSMC5 PSMC6 PSMD1 PSMD10 PSMD11 PSMD12 PSMD13 PSMD14 PSMD2 PSMD3 PSMD4 PSMD5 PSMD6 PSMD7 PSMD8 PSMD9 PSME1 PSME2 PSME3 PSME4 PSMF1 PTK2 PTPN1 RAB11A RAB11FIP2 RAF1 RALGDS RAP1A RAP1B RAP1GAP RAP1GAP2 RAPGEF3 RAPGEF4 RASGRP1 RASGRP2 RELA REN RHOA ROR2 RORA RPS27A RPS6KA1 RPS6KA2 RPS6KA3 RPS6KA5 RXRA SHC1 SHC2 SHC3 SIPA1 SKP1 SMARCD3 SMURF1 SMURF2 SOS1 SP1 SREBF2 STIM1 STX1A SYK TAB1 TAB2 TBL1X TBL1XR1 TEAD1 TEAD2 TEAD3 TEAD4 TGS1 TLN1 TMED5 TRPC1 UBA52 UBB UBC UBE2C UBE2D1 UBE2E1 VAMP2 WNT11 WNT5A WWTR1 YAP1 YES1 YWHAB

Column: pone.0144014.s007.xls-Sheet1-Unnamed_5
Genes (264): ABCA1 ABCB4 ACADM ACSL1 ACTA2 ACTG2 AGT ALAS1 ANGPTL4 ANKRD1 APBB1IP APOA1 APOA2 APOA5 AQP2 ATF1 AVP BCAR1 BCL10 BHLHE40 BHLHE41 BMAL1 BTRC CALD1 CALM3 CAMK2A CAMK2B CAMK2D CAMK2G CAMK4 CARD11 CCN2 CD36 CDC42 CDKN2B CEBPB CHP1 CHP2 CHUK CLOCK CPT1A CPT2 CREB1 CRY1 CRY2 CSNK1A1 CTNNB1 CXCL8 CYP1A1 CYP4A11 CYP7A1 DBP DVL1 DVL2 DVL3 ELOVL3 ESRRA F10 F2 F7 F9 FABP1 FADS1 FDFT1 FHL2 FZD2 FZD3 FZD4 FZD5 FZD6 G0S2 GAS6 GLIPR1 GNAO1 GNAT2 GNB1 GNB2 GNB3 GNB4 GNB5 GNG10 GNG11 GNG12 GNG13 GNG2 GNG3 GNG4 GNG5 GNG7 GNG8 GNGT1 GNGT2 GRHL1 GRK2 H2AB1 H2AC14 H2AC18 H2AC20 H2AC4 H2AC6 H2AC7 H2AX H2AZ1 H2BC1 H2BC11 H2BC12 H2BC13 H2BC14 H2BC15 H2BC17 H2BC21 H2BC26 H2BC3 H2BC5 H2BC9 H3-3B H3C10 H3C13 H4C14 HMGCS1 HMGCS2 HRAS IKBKB IKBKG IL6 INS ITGA1 ITGA2B ITGB3 ITGB5 KRAS LEF1 LIPE LMOD1 MALT1 MAP2K1 MAP2K2 MAP3K7 MAPK1 MAPK10 MAPK11 MAPK12 MAPK13 MAPK14 MAPK3 MAPK8 MAPK9 MAPKAPK2 MAPKAPK3 ME1 MLXIPL MYH11 MYL12B MYL6 MYL6B MYL9 NAMPT NFAT5 NFATC1 NFATC2 NFATC3 NFATC4 NFYA NFYB NFYC NLK NOCT NPAS2 NR1D1 NRAS NRF1 PARD6A PER1 PER2 PEX11A PFKFB1 PLA2G4A PLIN2 PPARA PPARGC1A PPARGC1B PPP3CA PPP3CB PPP3CC PPP3R1 PPP3R2 PRICKLE1 PRKCA PRKCB PRKCG PROC PROS1 PROZ PTK2 PXN RAC1 RAF1 RAP1A RAP1B RGL1 RHOA ROCK1 ROR1 ROR2 RPS27A RPS6KA1 RPS6KA2 RPS6KA3 SERPINE1 SHC1 SHC2 SHC3 SIRT3 SLC27A1 SNAP25 SORBS1 SORBS3 SOS1 SP1 SREBF1 SREBF2 STIM1 STX1A STXBP1 SULT2A1 SYK SYT5 TCF7L2 TIAM2 TLN1 TNFRSF21 TPM1 TPM2 TPM3 TPM4 TRIB3 TXNRD1 UBA52 UBB UBC UGT1A9 VAMP2 VCL WNT1 WNT10A WNT10B WNT11 WNT16 WNT2 WNT2B WNT3 WNT3A WNT4 WNT5A WNT5B WNT6 WNT7A WNT7B WNT8A WNT8B WNT9A WNT9B YES1 YWHAB

Column: pone.0144014.s007.xls-Sheet1-Inhibition_of_Canonical_WNT_signaling
Genes (76): AKT1 AKT2 AMER1 APC AXIN1 BTRC CSNK1A1 CSNK1D CSNK1E CTNNB1 CUL1 DVL1 DVL2 DVL3 FRAT1 FRAT2 FZD5 GSK3A GSK3B LRP6 PPP2CA PPP2CB PPP2R1A PPP2R1B PPP2R5A PPP2R5B PPP2R5C PPP2R5D PPP2R5E PSMA1 PSMA2 PSMA3 PSMA4 PSMA5 PSMA6 PSMA7 PSMA8 PSMB1 PSMB10 PSMB11 PSMB2 PSMB3 PSMB4 PSMB5 PSMB6 PSMB7 PSMB8 PSMB9 PSMC1 PSMC2 PSMC3 PSMC4 PSMC5 PSMC6 PSMD1 PSMD10 PSMD11 PSMD12 PSMD13 PSMD14 PSMD2 PSMD3 PSMD4 PSMD5 PSMD6 PSMD7 PSMD8 PSMD9 PSME1 PSME2 PSME3 PSME4 PSMF1 SKP1 WNT3A XIAP

Column: pone.0144014.s007.xls-Sheet1-Unnamed_9
Genes (24): AMER1 APC AXIN1 BTRC CBY1 CSNK1A1 CTNNB1 CUL1 GSK3B HNRNPD PPP2CA PPP2CB PPP2R1A PPP2R1B PPP2R5A PPP2R5B PPP2R5C PPP2R5D PPP2R5E RPS27A SKP1 UBA52 UBB UBC

Column: pone.0144014.s007.xls-Sheet1-Regulation_of_WNT_signaling
Genes (103): ADAM10 APH1A APH1B BRCA1 BTRC CREB1 CREBBP CSNK1A1 CSNK1A1L CSNK1D CSNK1E CSNK1G1 CSNK1G2 CSNK1G3 CSNK2A1 CTBP1 CTNNB1 DHH DNMT3A DVL1 DVL2 DVL3 FBXW11 FOXO3 FRAT1 FZD1 FZD10 FZD2 FZD3 FZD4 FZD5 FZD6 FZD7 FZD8 FZD9 GAS1 GFI1 GLI1 GLI2 GLI3 GSK3B HDAC1 HDAC3 HHIP HNF1A IHH IRF8 LRP2 LRP6 MAP3K7 MAPK1 MAPK3 MAX MYC NCSTN NFYA NFYB NFYC NKD1 NLK NOTCH1 PPP2R5D PRKACA PRKACB PRKACG PRKX PSEN1 PSENEN RAB23 RBL1 SHH SMAD2 SMAD3 SMAD4 SMO SP1 SPI1 TAB1 TBP TLE1 TLE5 WIF1 WNT1 WNT10A WNT10B WNT11 WNT16 WNT2 WNT2B WNT3 WNT3A WNT4 WNT5A WNT5B WNT6 WNT7A WNT7B WNT8A WNT8B WNT9A WNT9B ZBTB17 ZIC2

Column: pone.0144014.s007.xls-Sheet1-Unnamed_13
Genes (113): ALDH9A1 APC AXIN1 BCL2 BMP2 BMP4 BMP5 BMP6 BMP7 BMP8A BMP8B CCL5 CCND1 CDKN1A CDKN1B CDKN2B CEBPA CEBPD CFLAR CLU COL1A2 CREBBP CSDE1 CTBP1 CTNNB1 DDIT3 DHH DKK1 DLL1 DNTT DTX1 DVL1 DVL2 DVL3 ERBB2 FBXW11 FOS FTH1 FZD1 FZD10 FZD2 FZD3 FZD4 FZD5 FZD6 FZD7 FZD8 FZD9 GADD45A GLI1 GLI2 GLI3 GSK3B GTF2H2 HHIP HMGCS2 HNF1A ID2 IHH ITGA6 ITGB1 ITGB4 JUN LEF1 LGALS1 LRP6 MXD4 MYC NDRG1 NDRG2 NLK NOTCH1 PDGFRB PPARD PPP2R5D PTCH1 PTPA S100A7 SFRP1 SFXN3 SHH SLC11A1 SMO STK36 SUFU TCF7 TCF7L1 TCF7L2 TLE1 TLE5 TMEFF2 TMEM126A TSC2 WNT1 WNT10A WNT10B WNT11 WNT16 WNT2 WNT2B WNT3 WNT3A WNT4 WNT5A WNT5B WNT6 WNT7A WNT7B WNT8A WNT8B WNT9A WNT9B ZFP36L1
